Paper: PMC10009756
Source: Rummagene, which extracts columns of genes from supplementary tables. Genes are given as human symbols even where the study used another organism, and not in the table's order.

Column: NIHMS1851134-supplement-3.xlsx-Summary_per_cell_line-Hugo_Symbol
Genes (5): IFNGR2 IRF1 JAK1 JAK2 STAT1
